Source: Rummagene, which extracts columns of genes from supplementary tables. Genes are given as human symbols even where the study used another organism, and not in the table's order.

Genes (21): IRS1, NEDD4L, PDPK1, IKBKB, CREBBP, MAPK3, ATF4, CRTC1, CDK2, CDK5R1, MTOR, GSK3B, FOXO3, BCL2, CREB1, MAPK14, MECP2, FOXO1, CDK5, AKT1, FKBP5
Column: IENZ_A_2546591_SM6969.pdf-8-Name

Genes (21): SLC2A3, PKN1, PRKCZ, PKN3, TP53, SCNN1G, PRKAG2, PIK3R2, ULK1, SGK3, PIK3R1, PRKAB1, PPARG, PIK3CB, PRKCA, PRKCB, STAT3, SGK1, SIRT1, SIRT3, PPARGC1A
Column: IENZ_A_2546591_SM6969.pdf-8-Name_1

Paper: PMC12404094
